Paper: PMC8011183
Source: Rummagene, which extracts columns of genes from supplementary tables. Genes are given as human symbols even where the study used another organism, and not in the table's order.

Column: 12884_2021_Article_3748.nxml--Gene
Caption: used the CTD database to analyze relationships between the above genes and diseases. Table **5**  Relationship to immune system diseases related to CpG sites in the validation assay based on the CTD databasePIK3CDCXXC5LTBRSPI1SERPINB9
Genes (5): CXXC5, LTBR, PIK3CD, SPI1, SERPINB9
